Paper: PMC4933977
Source: Rummagene, which extracts columns of genes from supplementary tables. Genes are given as human symbols even where the study used another organism, and not in the table's order.

Column: srep29105.nxml--Cytokines
Caption: compared to control, were immune genes such as CCL20, CXCL2, PRDM1, AREG, CSF2, FOSL1 (**Table 2**)  Top scored differentially expressed genes in DON treated porcine jejunal explantsa. Up-regulated genesIL1BCCL20IL1ACXCL2IL22PRDM1AREG/AREGBCSF2IL8FOSL1IER3CCR7CALCBGADD45ATNFAIP3RND1IER2CD83PLAURBTG2IFRD1RGS1GEMCCL4STX11GADD45GGADD45BNEDD9LAMA3CD274IL17Ab. Down-regulated genesCHAC1ABCC2SLC15A1SLC9A2CCL24MTTPDMBT1MLECSSH1VPS26BACE2SCGB2A1MYEOVNPR3CBLPLOD2C4BPAARHGEF37DESI2STOML3UNC119BZER1EGLN1TCAPPECAM1ZCCHC14GALNT4ANKRD13AUNC45ATPP1OSBPL7
Genes (6): CXCL8, IL17A, IL1A, IL1B, IL22, TNF

Column: srep29105.nxml--Gene_symbol
Genes (30): BTG2, CALCB, CCL20, CCL4, CCR7, CD274, CD83, CSF2, CXCL2, CXCL8, FOSL1, GADD45A, GADD45B, GADD45G, GEM, IER2, IER3, IFRD1, IL17A, IL1A, IL1B, IL22, LAMA3, NEDD9, PLAUR, PRDM1, RGS1, RND1, STX11, TNFAIP3
